Source: Rummagene, which extracts columns of genes from supplementary tables. Genes are given as human symbols even where the study used another organism, and not in the table's order.

Genes (5): NFE2, STAT2, CTCF, TFAP2A, STAT1
Column: fphys-12-711645.nxml--Factor
Caption: were used to verify the binding sites of the transcriptional factors identified by MEME (**Table 2**)  cis-Regulatory elements of human heme oxygenase 1 (HO-1) with ChIP-seq experimentsCTCFNF-E2HSF-1STAT1STAT2NF-κBAP-2

Paper: PMC8388933
